Gene lists read by software from the paper's tables and supplementary files (Rummagene). Names were converted to human gene symbols, whatever the organism studied; row order is not kept.

Genes (6): ACE2 AQP3 AQP5 KRT8 MUC1 SIT1
Column: main.nxml-Table_2-Target

Paper: PMC11414674
